Paper: PMC6105712 (part 3 of 7)
Gene lists read by software from the paper's tables and supplementary files (Rummagene). Names were converted to human gene symbols, whatever the organism studied; row order is not kept.

Column: 41598_2018_31102_MOESM3_ESM.xlsx-Venn_Diagram_siCBP300_genes-Unnamed_8
Caption: Table S2
Genes (316): RALA, DGKI, EPHB3, GPC6, VCF1, TAS1R1, TEX35, CHIT1, KISS1, ADAMTSL1, GJA1, MYL6B, FBXO10, DOK3, PAPPA2, SYT6, ITGA3, CDK15, KCTD15, SLC16A3, GIPC2, BRF1, DIPK1A, GBP2, SAMD4A, HSPB3, SLC25A32, ARSF, CALHM5, NOTCH3, CTSC, TOR1AIP2, KCNMA1, GSN, PLEKHF1, DCN, C7, PACSIN1, ANKRD2, JAG2, RAMP1, SYTL2, CIT, BCKDK, CRYAB, CALU, PLAAT5, SERINC5, RPL37, CYP4A11, KLHL4, RBFOX1, AMIGO2, OLFM2, CCDC144A, PPP1R27, PANX1, UBE2D4, SNTB1, SCG2, TAF1D, WWTR1, COL5A1, ST6GALNAC4, KDELR3, UNC45B, COL4A1, SLC41A1, PCYT2, RRAGD, PPTC7, PRKCA, TSPAN9, CIPC, SMTN, PVR, PVALB, NEURL2, SLC4A4, ASTN2, SLITRK4, TMEM38B, CAV1, LIMCH1, RAET1E, ADAM17, DHCR7, PIPOX, TBX15, TMEM182, SNX18, ACLY, SIRPA, FILIP1L, ACVR1C, IKBIP, RRAD, ALDH1A1, PRAC1, MVP, SBDS, YARS1, BAG3, MYO1B, HGS, SRPK3, CELSR1, POP1, C1orf87, LRRC14B, UTS2R, AK1, PALM2AKAP2, SLC8A3, ALYREF, ELAVL2, WDR5, CYB5R1, MYO18A, THBD, CLCN6, MEDAG, PGBD5, PLIN3, EML1, PPP2R3B, EPB41L3, SDC2, OR52I1, RASA4, IDI1, SLC44A2, ACOT11, ERBB3, BEAN1, KLHL41, CYP51A1, SLC2A5, MYL4, WIPI1, HMGCR, TNNC1, NRG1, ABTB2, ZNF622, RECK, IL32, ICAM3, TPM1, ZNF610, OLFML2A, NEK6, EPGN, MAP1A, TNFAIP3, MTUS2, SRPX, ABLIM3, FRMD4B, TP53I11, RNF122, KPNA6, FBLN1, DKK3, SOCS3, MYL12A, FXYD3, C1orf105, OBSCN, KPNA4, PROB1, CTHRC1, ICAM2, CMKLR1, KCNN3, COL1A1, ASAH2B, NCAM1, ABCG1, NRXN2, GPR34, VNN1, DHCR24, TRIM54, DUSP10, GALNT17, CPEB2, ITGB3, SIK1, DES, MSMO1, TNIP1, ICMT, P4HA2, LRP8, ACSL3, FOSL2, AXL, ADAMTS6, PRRX1, SEMA7A, CHST7, SLC22A15, THSD1, FST, NEFM, DNAJA4, SLC16A2, IRS1, INA, ARHGAP10, DLGAP4, MYO10, PIK3C2B, GALNS, ALPK3, TMEM231, TMTC1, MYL11, PLEC, KCNC4, TMEM236, MFSD2A, PRKAB2, AGT, ADAM12, GLUD2, TNS1, NFASC, DYSF, C3orf52, SLC39A14, SEMA6C, LPXN, HTRA3, FADS1, MSRB1, AK5, RBM24, SSNA1, BCAT1, DYNLT3, PLCE1, SQLE, NUPR1, TUBB6, POU3F1, PDLIM4, NFX1, CSNK1E, FBLIM1, COX7A1, MYL1, SIGLEC9, ACHE, TRIB3, COL19A1, PHGDH, TUBA1C, PTPRF, LAD1, SEMA6A, MACROD1, ENPEP, GMPR, ENDOD1, AGMAT, MAP1LC3C, LMCD1, SHISA4, ZBTB7C, ARPP19, SMPX, FAM43A, RGS16, SLC7A1, DYRK2, CORO6, FLRT2, PRICKLE1, CCDC3, LUM, TPM4, CEMIP, SLC1A5, FBLN2, MYPN, FGD4, FGF7, EXTL1, PABPC4, TNIK, OR6B3, LRRFIP1, DYNLL2, ADAM19, GREM1, FBXO30, AIG1, CCDC39, KANK1, CSRP2, CASZ1, ADRA1B, TGFB2, C1QL4, CFAP61, SHISA2, TACC1, DTNA, LTBP2, DMPK, CASQ2, CREB3L1, ADAMTS12, CCDC141

Column: 41598_2018_31102_MOESM3_ESM.xlsx-Venn_Diagram_siCBP300_genes-siCBP300_common_genes_with_siCBP_and_or_siP300
Caption: Table S2
Genes (67): HNMT, ADAR, DRAM1, EFNA4, ANKRD13A, SLC49A4, IPO13, EDNRB, MT1F, PRRG4, IFIT3, SESN3, FAM222B, RALGAPA2, ZNF738, ZNF100, MRPL34, WDR19, IFITM1, PLSCR4, IFIT1, RNF26, CBX6, IFIH1, GNPDA2, RAB27A, GDPD1, RAB8B, MCCC2, BMERB1, KLHL5, IFI44L, MT1X, RAF1, ERG28, PAPSS2, C6orf47, ZC3HAV1L, TLR3, TFCP2L1, IFI44, SCD5, C9orf72, ZNF37A, PRAMEF10, SLC30A1, FYCO1, CNOT6, YIPF6, DOK4, ACOT1, SUPT4H1, FAABTP, TEAD2, PARP14, PARP9, ZNF267, MT1A, UST, HERC6, ZNF615, RDH10, MED21, NIPSNAP2, KCTD2, SAMHD1, SAMD9

Column: 41598_2018_31102_MOESM3_ESM.xlsx-Venn_Diagram_siCBP300_genes-Unnamed_10
Caption: Table S2
Genes (397): MDM2, NDRG3, RAB3GAP1, PLAAT4, TMED8, TRIM21, PCCB, AVL9, HYKK, EFCAB7, HNMT, VAMP1, PCDHB14, ZNF585A, TCFL5, C9orf72, KAT2B, SUPT4H1, RNF135, DDX60, DIS3L, DRAM1, ZNF554, SLC40A1, MAMSTR, ZNF180, SAMD9, BBS7, ZNF283, DHRS11, ILRUN, ERG28, ZNF567, TLR3, SFXN1, ZSWIM4, SENP1, KIF21A, PRRG4, H2AJ, SLC35B4, IGDCC4, HPS3, PPIP5K1, CREG1, PDP2, STX18, OCIAD2, ZNF268, FRRS1, DTX3L, MOV10, MINDY2, ZFP30, MAP3K3, NCOA2, ZFP90, HSD17B11, PPT1, GBP3, LGMN, SQOR, FUCA1, SKIL, SPMIP4, FAT4, ADAR, TAP1, PLS1, IRAK1BP1, MEX3A, ACP6, PAIP1, C17orf100, RRM2B, ZNF224, DPYSL2, PARP15, SGSH, OAS3, MBTD1, COMMD8, RBBP9, PIP4K2C, GNPDA2, TMTC4, GHR, ZNF219, ZNF521, IRF9, WASHC4, EPB41, MRPS17, ZNF235, MT1M, IFI16, BAZ2B, MX2, HACE1, ULK2, VWA8, TRIM22, DOCK1, PTBP2, ZFP14, RNF213, PCDHB8, NBPF3, RASA4B, PARD6A, BTBD8, FGL2, ZNF808, SGPL1, SLC7A8, UNC119, UBE2V1, AKR1C3, MCCC2, DOK4, TMEM87B, EPSTI1, MPZL3, IMPA1, ZNF578, PGM2L1, PAFAH1B3, WWC2, ZNF514, ZNF527, IFITM1, KLHL24, SRSF8, STAT2, ZNF154, IFI44L, ENPP4, TRIM16, ZNF711, ALDH3A2, SLC15A3, CNRIP1, RHOD, CCDC125, SAP30L, CNP, IFT52, LACTB2, OAS1, NBEA, GJD2, DHTKD1, C1S, IL17RA, COL14A1, KCTD2, AFTPH, COQ3, TEC, ZMAT3, HNRNPA1L2, SLC38A4, CPEB3, DNAJC28, PLA2G12A, THAP10, CADM4, PPIL3, CLN3, ANG, CEP126, CMTM3, ZNF37A, PHYH, ERMAP, ZNF607, GABARAPL1, DISP2, VAMP7, NXPE3, BST2, YPEL3, SLC25A23, GLMP, BBS9, NAP1L5, CLIP3, SYPL1, INPP4A, RSBN1L, RAB27A, EDNRB, RETSAT, LY6E, IFI44, ZNF232, CNEP1R1, PABPC5, EEIG2, EYA4, TMEM160, GPR137B, NMI, IFI27, BPHL, EGFR, WLS, NLGN2, ZNF320, RCOR1, NQO1, IFITM3, TKT, ZNF248, TMEM62, SLC39A11, TRANK1, SPR, AKR1C2, GABRE, DENND6A, SNX16, CACNB3, CYB5R4, ZNF300, EVI5, SLC49A4, PDE6D, NEIL1, CYP2R1, HERC6, ZNF568, USP54, STAT1, AUH, OAS2, TTC39C, HTATIP2, IGF2BP2, IFITM2, NLK, RALGAPA2, IFIT3, ARV1, SEPSECS, ZNF630, GAB1, DMXL2, CNOT6, ACER3, SHFL, FAM222B, KLHL36, SPATA6, RBCK1, TRAM1, GSTA4, SYT11, NLRP1, GDAP1, FLT3LG, PYGM, PIEZO2, ACER2, IFI6, ZNF284, ATP23, RIGI, MVB12A, FMR1, GAL3ST4, CPT1A, ZNF566, MMD, EPHX1, VPS13A, B3GALT6, ADHFE1, MSS51, REEP2, TMEM217, ZNF836, GDE1, ING4, USP18, LACTB, PDK4, DNAJC12, WDR19, FOXN3, PAIP2B, PALS1, RDH10, SCD5, GSAP, IPO13, ZNF883, DMXL1, ZNF585B, ZC4H2, ARHGEF35, SLC41A2, BCAT2, NUDT21, PPARA, GNB4, KIF16B, GNPTAB, ABITRAM, CYBRD1, UBA7, CHIC1, SMIM8, BRWD3, DNASE2, EFNA4, PTEN, PLA2R1, RAB8B, MEGF9, HSBP1L1, ZNF345, LRBA, ZNF594, TXNDC16, CD2AP, ZNF436, ZNF658, POLR3G, CALCRL, MANSC1, CPNE8, PDE5A, SLC25A12, DENND1B, ZNF468, TBC1D8B, ARSK, NIPSNAP3A, RNFT2, IFIT1, ENPP5, KIAA1328, LMBRD1, MAP2K4, RAVER2, ZNF83, C6orf47, ZNF611, IFIH1, ZNF25, SERPINB9, ERAP2, PPP1R9A, BDH2, ATL1, ZNF267, CDIPT, RNF26, ZNF260, ZMYM3, SLC25A27, MR1, SP110, FAM171B, UBE2L6, FAM120C, ZNF264, MYCBP2, CRYL1, NEO1, CYP1B1, PLSCR1, ABRACL, ISG15, PARP9, FGD6, NAGPA, NAAA, VHL, ZNF429, XAF1, HCN3, POU5F1, C1RL, ABCC5, PARP12, LSM11, MX1, ZC3HAV1, OXCT1, PIGB, CDK8, SLC35F2, PCMTD1, ZNF100, HSDL1

Column: 41598_2018_31102_MOESM3_ESM.xlsx-Venn_Diagram_siCBP300_genes-Unnamed_11
Caption: Table S2
Genes (465): ERAP2, SMIM8, SLC36A4, ZNF37A, DOCK1, GRK4, CNEP1R1, MAP3K3, BST2, SQOR, SEC11C, KIF16B, THAP10, RNFT2, GPR137B, PDE8A, GNPDA2, SEMA4F, KCTD2, FBXW2, SNX16, WDR76, ZNF300, NBPF1, DDB2, MVB12A, NIPAL3, NEO1, TRIM21, GCLM, ZDHHC18, RETSAT, ANO8, IFI16, ZNF699, CEP126, PDE6D, PAFAH1B3, STAT5A, HCN3, POLL, TM7SF3, STX18, ACYP1, EPHX1, TCFL5, CELA3A, RFK, SLC16A4, PTBP2, CYP27A1, ZNF570, MYBPHL, FGL2, MBLAC2, FMR1, ZNF100, SLC25A27, ZNF91, TUBG2, SYT11, WIPI2, TTC39C, TMOD2, REEP3, AVL9, TRANK1, CHIC1, MCUB, COG5, ARRDC4, ZNF521, MEX3A, ACTR3C, OAS2, GDE1, ZNF846, N4BP2L1, ARHGEF35, NIPA1, PATJ, FUCA1, ZNF329, KANSL1, GBP3, PGM2L1, KLHL36, HSD17B11, MOV10, ADAR, NET1, TLR3, SRSF8, LRRC37B, LRRCC1, NIPSNAP3A, IFT56, BEND7, ABCC5, IDE, PEX6, DHRS11, MRPL34, CASP4, NUDT6, MR1, C1S, PARP9, CARF, LYSMD2, UBXN2B, PRIM1, PARP12, SLC25A23, SLC38A4, ALG6, MIMS2, PLSCR4, ALDH3A2, ZDHHC15, TLR1, CPEB3, GSR, NAAA, SLC46A3, UNC119, RALGPS2, C17orf100, ZDHHC13, ZNF658, SHFL, UBE2V1, GDAP2, ZNF345, BDH2, APOC1, NLK, PCED1A, IFI44L, HACE1, ACP6, KIAA0513, MX2, FLT3LG, ATL1, CNTD1, ZNF266, ERMARD, FGF2, B3GALT6, AFTPH, ZNF248, CRAT, ANKRD26, NT5M, ZNF578, STAT1, AKR1C2, SMIM13, AHCYL2, ASPA, P2RX4, ZNF32, TST, DENND6A, CACHD1, SLC25A12, MCCC2, ZXDA, SAMD9, DNM1L, CLN3, TBC1D14, RALGAPA2, C11orf71, IDH3A, MED21, ZC4H2, SPR, TRIM52, PIGB, ZNF219, FAM168A, PIP4K2C, CREBL2, HNRNPA1L2, NEIL1, SLC30A1, GSAP, DYM, DNAJC12, KLHL15, NDRG3, MAB21L1, HPS3, SLC41A2, RRM2B, ING4, ZNF322, SCPEP1, ZNF45, CEP15, PRRG4, CYB5R4, OR10G8, FAM135A, H3C10, CROT, ZNF83, PHF11, DLG5, WASF1, H2BC9, NQO1, ATP23, DGLUCY, DNAJC28, DENND11, FANCF, TRIM9, C2CD5, ZNF461, MX1, KBTBD3, CTSO, RNF213, CDK8, SOX13, FYCO1, NMI, CMTM3, LGMN, IFI44, MINK1, CPVL, TRIM16, PLS1, TTLL5, GHR, AP1AR, TMOD3, FBXO22, ZNF774, DDHD2, MBTD1, IER3IP1, ZNF25, FAABTP, ABHD17C, IGF2BP2, IFITM3, DHRS7, TYMS, KBTBD8, PCSK6, POU4F1, RHOD, PODN, GPAM, SRI, LACC1, SLC47A1, DCAF10, MMD, ZNF284, AUH, VAMP7, SCD5, CPT1A, ZBTB1, IFIT1, PPIF, HTATIP2, RPS6KA6, FAT4, IFIH1, ZNF141, PTCHD4, ARHGAP28, IFI6, THEM4, APLF, PPP1R9A, IRAK1BP1, RBL1, TMEM217, MINDY2, FAM13B, C5, PLSCR1, TSPAN12, CPT1C, SFRP4, MADD, RFFL, SLC35A3, DOK4, NCOA1, PARP4, NCOA3, BMAL2, PPIP5K1, ZNF718, DNAJC24, CCDC125, BHMT2, EPSTI1, TMEM267, ZNF430, CEL, TMTC4, FAXDC2, ZNF418, CEP120, PPM1D, MT1X, LY6E, ZCCHC14, ATG10, SLC35B4, FANCL, ANKRD13A, TRAM1, TNFSF12-TNFSF13, JADE2, SLC16A13, SPATA18, VSIG10, IRAK3, AP1S1, HERC6, FGD6, CAMTA2, SLC40A1, SPRR2A, HYKK, ZNF611, TRPC1, SERPINB9, KIAA1328, XPA, PPIC, ZNF267, BAZ2B, RCOR1, IMPA2, CYB561D1, ZFP90, HSBP1L1, BBS9, VPS41, PHYH, ZNF783, RBBP9, ZNF786, POLR3G, CYP2R1, LRP11, DNAI3, CDK14, FDXR, IPO13, CD2AP, RAB8B, DMXL2, MKNK2, OAS3, VAMP1, SLC9A6, POGLUT2, C6orf47, RIGI, FAM171B, KAT2B, DTX3L, CDCA7L, NBEA, ERG28, FOXN3, NXPE3, GDAP1, PARP14, FRMD5, EPHB2, INTS6L, ULK2, ZNF468, ZNF577, CPNE8, BTBD8, RALGDS, PTEN, SBF2, SLC15A3, IMPA1, SGPL1, SPRED1, TWSG1, IFITM1, IFT52, DCLRE1A, LACTB, COMMD7, UBE2L6, C9orf72, AP5B1, ANG, IDNK, SNX24, NHLRC3, AADAT, EEIG2, PARD6A, ENPP5, GAL3ST4, FAM91A1, IL17RA, TAP1, HIP1, XTBD1, FIG4, MSH2, ZNG1A, FAM222B, ZNF883, MAP3K12, ZNF354A, SPATA6, SKIL, VWA8, CYBRD1, SP110, HPRT1, IRF9, CDADC1, EGFR, ZNF613, CENPO, HSDL1, STXBP1, TBC1D9, SENP1, CADM4, HERPUD2, MPZL3, CCDC30, SAMHD1, IFIT3, SLC18B1, HNMT, IFI27, OSBPL11, DIRAS3, SPIN3, ZNF184, TCP11L2, FAM120C, NIPSNAP3B, ZMAT3, KIF21A, NUDT21, GNB4, YIPF1, CREG1, NAA35

Column: 41598_2018_31102_MOESM3_ESM.xlsx-Venn_Diagram_siCBP300_genes-Unnamed_12
Caption: Table S2
Genes (474): DCAF17, HOXA5, RBBP8, ZNF354C, ZNF300, GPR137B, ARRDC4, NBPF12, FBXO21, STXBP1, SMIM13, IFI16, SAMHD1, MSH2, APOL1, ARHGEF35, CCL2, CLDN15, MT2A, TXNRD3, FGF2, ZNF91, GDAP1, BST2, MVB12A, ZFP90, TYMS, INTS6L, MRPL34, SCN8A, NAAA, SMIM8, PARP9, DMXL1, CNEP1R1, ZNF559, SLC30A1, ISG15, MRFAP1L1, TTLL5, PARP14, PYCARD, XPA, MAB21L1, TRIAP1, UBE2L6, PGM2L1, IDE, RIGI, BNC2, THOC3, SLC7A11, NBEA, MAOA, REEP3, SCAMP5, PPP1R9A, MX1, IFIT1, HYKK, AP3B2, PPIL3, TMED8, GCFC2, FOXN3, MOV10, ABCC3, OAS3, LYSMD2, ZNF567, SLC15A3, ZNF232, BBS9, ZNF667, NBPF11, N4BP3, SERP2, PLSCR1, FAM111A, UBA7, ZNF226, RPS6KA6, CMTM3, SLC36A4, VAMP1, NFKBIE, AUH, RFFL, GDAP2, PIGM, IFT52, SCPEP1, HAUS1, LBR, ZNF486, TCFL5, ENTPD4, PRKCI, GAREM1, DDB2, EPN2, MTFR1, SLC35B4, UBXN8, SECISBP2, HIP1, SLC18B1, TMOD2, MAP3K5, ZNF699, ZNF266, GCLC, PCNX2, EVI5, TRIM21, TM7SF3, IFI27, RFK, CCND3, SPATA18, ACP6, RALGDS, TMEM243, NCOA7, THYN1, TCF7L2, IFIT3, C3AR1, SMURF2, LRRC37A3, ZNF630, EEIG2, ZNF418, UMPS, SLC25A23, OSBPL11, DOCK1, CLGN, RWDD3, TMEM267, RARRES1, GREB1L, ZNF782, DDHD2, ABHD5, ATL1, NCOA1, WDR76, RBBP9, SLC38A4, SPTLC3, ZNF618, FGL2, IFI44, EPHX1, PIGB, ULK2, STAMBPL1, TUBG2, ADAR, SRI, C6orf47, CDKN2AIP, MAP3K12, MT1F, CARF, ZSWIM6, RPP40, IGK, PAFAH1B3, STK4, ZNF429, RETSAT, PLS1, NBPF1, NQO1, VPS4B, SLC46A3, KCTD2, SLC25A17, LGALSL, MYBL1, ZNF615, SLC30A7, ROBO1, KLHL15, ZNF705G, ZNF100, SCD5, APLF, ASPA, CYP2R1, KIAA1143, TTC39C, ZNF493, ZNF594, DPYSL2, FLVCR1, ERAP2, FAM13B, ABHD15, KLC1, EGFR, MADD, NHLRC3, STX6, RNFT2, TMEM217, SFRP4, PRIM1, HEXD, ZNF37A, CADM4, HNMT, COMMD8, UNC119, MEST, CEP15, CDK8, SLC41A2, CYB5R4, SCN2A, BAZ2B, SERPINB9, IPO13, COG5, TUBE1, CNOT6, ZMAT3, STX3, IFITM1, TRIB2, ABHD18, SGK3, TSPAN12, CDCA7L, PACC1, ALG6, BMAL2, ZSWIM1, MR1, ESYT3, CREBL2, UBXN2B, KIF21A, ABCC5, ANKFY1, FAM222B, REEP2, DTX3L, CELA3A, ZNF329, ATPAF1, ARHGAP28, CTSO, MID1, WDR19, IFIH1, ZC3HAV1, ZNHIT6, SETBP1, SENP1, PTX3, H3C10, ZNF141, SLC49A4, XTBD1, OCIAD2, IGF2BP2, IGFBP6, LY6E, VPS41, HTATIP2, C11orf71, PIP4P2, CEP290, ZMYM3, PARP15, ABCA1, VAMP7, KLHL36, KLF10, NIPA1, LYRM7, SAMD9, GSR, ERG28, RNF26, TAS2R14, PAIP2B, MZT2B, PTBP2, EFEMP1, COQ3, SLC47A1, RAB8B, PRTG, CYB5D2, TRAM1, HNRNPA1L2, NIPAL3, TTPAL, PDE6D, IMPA1, ANG, TUBD1, MINDY2, MMD, DMXL2, SLC2A3, ENPP5, NCOA3, PARP12, EPB41L2, H2AJ, SP110, GINM1, SMYD3, B3GALT6, ZNF30, NEIL1, UVRAG, TBC1D14, ZNF714, NAA35, ZNF521, FANCL, MED21, OAS2, RAMAC, POLR3G, ZC4H2, TRANK1, XAF1, COQ2, FAT4, TBC1D9, GNPDA2, FLNB, ZNF568, DFFB, BHMT2, FAM91A1, HMGN5, ZFP37, ZNF219, WIPI2, HSDL1, ZNF117, PUS7L, CHIC1, LACC1, LRRCC1, RAB27A, TMOD3, SLC25A27, CD2AP, DIRAS3, IFI44L, ZNF283, CDC7, SPAST, LRRC37B, HACE1, WWC2, ZNF658, TNKS2, FBXO22, KAT2A, OAS1, TRIM22, PLAAT4, TRIM2, SOX13, MAP3K3, NMRAL1, SNX24, RCOR1, PIP4K2C, ADSS2, GPR135, PAQR3, KAT2B, DRAM1, NLK, HIBCH, FAM171B, CYP27A1, FAM168A, VHL, AFTPH, EPSTI1, SPTLC1, SPRED1, NMI, STAT1, ATP23, PTCHD4, CACHD1, RHOD, IRAK1BP1, SLC25A12, ELOVL5, HSD17B11, APOC1, PSME1, TLR3, HPRT1, LRP11, SEC11C, ACYP1, OXER1, ALDH2, GSAP, ATP6V1A, CCDC125, SAMD9L, PRRG4, MPZ, FMR1, RALGAPA2, ZNF32, FUCA1, UBE2V1, NUDT21, ZNG1A, CLIP3, NXPE3, MCCC2, CEP126, GDE1, ACER2, TBC1D8B, MT1E, SKIL, BBS1, TRIM9, PARP4, GDPD1, HERC6, ZNF224, SEMA4F, N4BP2L1, RRM2B, LRIF1, LSM11, ZNF883, SVBP, CPNE8, SQOR, H2BC11, GABRE, SYT11, SBF2, NET1, ERMARD, EPHB2, H1-6, ANKRD13A, AP1S1, HERPUD2, DENND6A, TMEM25, ZXDA, C2, SPDYE2, ZNF554, AVL9, SNX16, FAABTP, KBTBD8, RNF213, C17orf100, MAP9

Column: 41598_2018_31102_MOESM3_ESM.xlsx-Venn_Diagram_siCBP300_genes-Unnamed_13
Caption: Table S2
Genes (77): PRKCA, NLN, FZD6, CYSLTR1, NDP, EGR1, NAPG, BCL2L11, L1CAM, CD24, CEMIP, GEMIN5, HS2ST1, SH3GL1, EFHD2, FST, UTP15, CCBE1, EP300, RRP1B, STYX, GPKOW, IQCK, OLFML2A, AHR, PM20D2, SCN5A, CKAP4, PANX1, VTA1, ADAMTS4, USP14, TEX2, CSRP3, KIF24, SLC1A3, SGCG, BNC1, PLEKHA2, PAQR5, BMP2, YRDC, FAM120A, TNNT1, TNFAIP6, ANKRD52, MAPRE1, TMEM158, ARHGAP29, CYLD, AXL, FGF7, DUSP3, KCNQ4, XIRP1, MIDN, PPP1R27, LRRN4CL, C1QL4, TSR1, C6orf120, TXLNB, SERPINB7, HBEGF, JAG1, SLN, SORBS1, EN2, MET, CLINT1, SSX4, THSD1, ADGRG1, XIRP2, PSMA3, CCND2, EDNRA

Column: 41598_2018_31102_MOESM3_ESM.xlsx-Venn_Diagram_siCBP300_genes-Unnamed_14
Caption: Table S2
Genes (408): HYOU1, SRPRA, PSPH, YARS1, AKNAD1, AURKB, HASPIN, AHNAK2, SEMA7A, SKA3, MSMO1, HSPB7, SLC38A1, ABI3BP, MCAM, TICRR, TBX15, MYOM1, NID1, PKP1, NCAPH, UHRF1, EN2, ZNF622, LRRN4CL, SLN, SHCBP1, SERPINE1, SYPL2, ADGRE2, KIF24, COX6A2, PI4K2A, KCNQ4, CRIP2, CDK1, ANLN, MME, RBBP5, TAF9B, ENC1, METTL1, ULBP1, HSPB6, RAP2A, RAPH1, NPTX2, CYLD, ERLIN1, EP300, RRAD, CENPF, NDC80, CD276, XRCC4, SORBS1, INHBE, COLEC12, DTL, THSD1, PPM1E, EYA3, LBH, OLFML2A, ELK3, MYBPC2, PYCR1, HUNK, CEACAM19, SGO1, CD46, E2F8, SMIM5, SDAD1, HMGCR, BIN3, CEP55, AMZ2, MYL2, DEPDC1, TACC1, CYP2J2, NEGR1, CDC6, AHR, ZNF280A, MOB1B, SREBF1, CCBE1, TP53I11, PANX1, FCER1G, ZNF639, HDAC9, F2R, CDC45, IQCK, AIF1L, NOP14, INSIG1, TOMM40, BTBD6, TUSC2, CYSLTR1, ZNF451, SUCO, NCS1, DGKI, HMGCS1, MYH2, HJV, RRP1B, SERPINB7, KIF2C, ARL4D, CHAC1, L1CAM, PDLIM7, PRKCQ, STYX, FKBP4, BRIP1, CCNA2, KIF14, FMNL1, PLEC, ADIPOR1, MGLL, CTSC, YES1, PRKCA, MYBL2, CPEB2, HSPB8, FRMD4B, DUSP10, C1QL4, CDCA8, HMBS, GNA13, NT5E, CFAP61, SCN5A, MID1IP1, ZBTB10, TSPAN14, FAM227B, SBK1, PHGDH, FAM111B, LPXN, EDNRA, FSTL3, CAV1, NR4A1, ITGB3, SVIL, PLAAT5, ATOSB, INHBA, CHRNG, TAL2, SLC6A15, USP14, TIMM8A, MEF2A, SKA1, MYOM2, MAPRE1, LDLR, COQ10B, CLINT1, NAPG, ALDH1B1, PCNA, PIK3C2B, SCN4A, NRG1, VGLL2, NUSAP1, AXL, YRDC, MYOZ2, ACSL4, TAGLN, SLC6A9, ANTXR2, TIMM50, NLN, PDIA4, SH2B3, PAICS, KCTD12, ESCO2, JPH1, C1orf105, EIF5A2, KRT31, GEMIN5, C6orf120, GJD4, CDC20, PDCD1LG2, LZTS1, USP38, SRF, FEM1A, PHOSPHO1, KNSTRN, TIMP3, CD24, SGCG, FILIP1, FASN, URB1, MEF2D, ANKRD52, TSR1, TAMALIN, C11orf24, FOXM1, VTA1, CCNA1, CCNE2, HS2ST1, OLFM2, TNC, CA7, PKDCC, DUSP3, FLVCR2, CKAP2L, APOOL, SMYD1, KLHL31, ASPM, UBE2W, HJURP, SLBP, VARS1, MGAT5, CDCA2, EXO1, GPKOW, EIF4EBP2, DNASE1L1, ALPL, KCNJ2, TEX2, GYS1, XBP1, TNFAIP6, H1-5, SH3BGR, PCK2, TGFB2, NRAP, MYOT, JPT1, SCD, NCAPG, PDZRN3, MYOM3, NGFR, NXPE2, NSMCE1, RGS2, PLAU, NUFIP2, PRKAG3, SHF, IGSF8, PTPRB, HAS2, ABCC9, CEMIP, UTP15, CNDP2, DCLK1, SNX17, KIF18A, PBDC1, CASZ1, WNT5A, PLK4, CARNS1, ACAN, LDB3, PPP1R12B, CARNMT1, MIDN, ADAMTS4, PDXP, DPP9, IGK, LDHA, KATNB1, H4C13, MAP3K20, KLF2, ZFAND3, PPTC7, UNC45B, ATXN7L3B, ENAH, LRRC58, RPN2, CRIP1, CHST3, CCNK, CASQ1, FST, IRAK1, KIF2A, ZNF592, ENOPH1, MFSD2A, RAB40B, TSPAN7, NMRK2, H2BC14, STARD4, PADI2, TXLNB, KPRP, ACTA1, ITGB1BP2, LIFR, IGSF22, EEF1A2, NEMP1, UNC5B, FAM120A, DCBLD2, CKAP4, RRM2, ATAD3A, VLDLR, CNPY1, WARS1, PURB, CCND2, H2AC21, MTHFD2, NAV3, SHD, LPCAT4, PM20D2, ADGRG1, PSMA3, BOP1, DLGAP5, PBK, KIF23, XIRP2, RB1, SQLE, WSB2, ACTR3, WIPF3, POLR2C, XIRP1, ASF1B, NCKAP5L, CMKLR1, ODC1, TGM2, CERS6, TNNT1, H2AC13, OLFML3, VEGFA, TPX2, PTGS1, MMP15, MCM10, RCC2, GDPD5, ALDH1L2, BEAN1, DYNLL2, PCDH19, CEP20, KRT80, DNAJC10, TOP2A, NDP, COL6A3, GPC6, E2F7, MYH8, SMIM15, ITGA4, VCAM1, IPO4, LDLRAD3, PAQR5, MAMLD1, BNC1, MKI67, CDK4, HCN2, MAPRE3, SCAF1, ACLY, SLC1A4, TGFBRAP1, TJP2

Column: 41598_2018_31102_MOESM3_ESM.xlsx-Venn_Diagram_siCBP300_genes-Unnamed_15
Caption: Table S2
Genes (571): TIMM8A, RAP1B, NID2, MOB1B, MYLIP, BRF1, CPZ, PTPRB, NAPG, CEP55, MOSPD1, CLINT1, SGCG, RTL3, PHGDH, COLQ, TMEM158, ANTXR2, ST8SIA2, FILIP1, AKAP13, TMEM164, KIF2A, DUSP3, GPRC5B, PKDCC, ALYREF, LRRC39, GPKOW, EIF4EBP2, MVD, SCN4A, NFX1, KIF20A, SEMA3A, FRMD4B, ARID5A, MICAL2, GDPD5, TNNC2, LTBP1, DHCR7, FABP3, NOP14, PKP2, FBXO27, KCNH1, SH3PXD2B, GPX7, SRPRA, TEX2, FMNL1, CASZ1, FEM1A, RAB40B, DNAJC10, ANKRD52, LOXL4, SYT6, TSR1, GPC6, EAF2, CD55, MPI, ADGRE2, AURKB, EIF5AL1, CNPY1, OLFML3, TPP1, TBX15, GEMIN5, JPH1, MEF2A, HIPK3, PABPC4, HJURP, ZNF280B, CKMT2, SH3GL1, NAV3, SHCBP1, IMPG2, IGF2R, LIPG, NCS1, KIF23, MYH6, COLEC12, MYOM2, EP300, TRAF6, DENND2C, FSTL3, ITGA4, CAVIN3, RRP12, ACTR3, PPM1E, PPP1R1A, ITPR2, MYOZ2, MAP3K20, MYOM1, A1CF, CDK4, THSD1, PRKCQ, LPXN, SYPL2, CRLF1, SEMA7A, LRRN3, LDHA, ACSS2, PRKAA2, CAMK2B, PURB, USP14, JAM3, LPCAT4, ZNF451, STYX, ARL4D, SVIL, DMC1, TRAF5, WIPF3, SOD3, SLN, SLCO3A1, KIF14, PLCH1, GYS1, TP53I11, TCAP, SLBP, POU5F1B, CD109, ASPM, LDLR, ETV5, TJP2, PPTC7, SCN3A, PBK, INHBA, SCD, NEMP1, PKP1, P2RY2, FAM120A, MAPKAPK3, PRR16, XRCC4, PDXP, EIF5A2, TFPI2, TOR1AIP2, SULF1, COX8A, PLAU, TCEAL7, CKAP4, CCNA1, TNNT1, TRIM72, CCNK, INSIG1, E2F8, SPRY2, PYCR1, EN2, METTL1, PCYT2, APOOL, RHOB, NEK6, XIRP2, MSMO1, CYLD, MAPRE1, AHR, FCER1G, COASY, ANKRD50, HASPIN, PRKAG3, MYH7B, BASP1, CLCN4, GBP6, SNX12, MSN, PSMA3, NID1, TCAF2, RAB9B, C6orf120, H2BC14, VGLL2, ALPL, SERPINE1, SACK1D, UBE2W, C2CD3, PRKCA, RDH5, ESYT1, AKAP6, XIRP1, RASGRF1, MMP15, HJV, PI4K2A, RAP2A, UHRF1, MFSD2A, KLF2, MCRIP1, DEPDC1, KATNB1, SMOC1, SGTB, BEAN1, CDC20, TMOD4, YES1, ATOSB, HMGCS1, FAM20C, MYL2, CNDP2, DTL, CPEB2, SEMA3C, ITPRIP, CEMIP, GALNT17, YARS1, PTPRD, PLIN3, NUSAP1, MYH7, CD46, F2R, ACSL4, DUSP8, GNAI2, UNC5B, CACNG1, ENOPH1, KPRP, DUSP7, ALDH1B1, CENPI, RABGGTB, IGSF23, STC1, HTRA1, MYBPC1, MCAM, ATP2A2, TPX2, CARNS1, PHOSPHO1, PNPLA3, NLN, CDK1, ZNRF3, PDCD1LG2, COX6A2, RFLNB, CELSR1, CRMP1, TAMALIN, PDIA4, ADAMTS5, GRSF1, NCKAP5L, HMBOX1, WNT5A, LRP8, RRP1B, PDE2A, TXLNB, PCLAF, SMYD1, UTP15, CTSC, CHRNG, MYH9, DMD, IQCK, ODC1, RCAN2, PAQR5, MCF2, MICAL1, GPSM2, CAPN6, CACNA1S, SH3BGR, CENPP, LBH, MINAR1, SHF, EDNRA, CKM, ZBTB10, HYOU1, MYBPC2, APOBEC2, HENMT1, DRP2, PCDH19, TPM3, ARHGEF37, DMWD, STARD4, TAGLN, PRKG1, MID1IP1, TSPAN2, CACNA1H, MMP2, CACNB1, CAV1, CERS6, GTSE1, FHL3, CD276, NUFIP2, ADIPOR1, SREBF1, VCAN, HAPLN3, TIMM50, LTF, ARHGAP11A, ENAH, PPME1, ZNF106, CCBE1, SORBS2, PRC1, TGFB1I1, YIPF7, AVPI1, DCK, DDN, C11orf24, RRM2, SREBF2, SLC6A13, URB1, CCNB2, ACTA1, SLC6A6, C1QL4, SRL, CTNNAL1, TMEM38A, HSPB7, CCDC169-SOHLH2, DLGAP5, ITGB8, MYORG, CYSLTR1, MSANTD4, LZTS1, PHF10, MEF2C, DPP9, CSTF3, H4C13, SLC17A2, C1orf105, MKI67, KRT80, CFL2, FOXM1, NEGR1, ACLY, ABI3BP, POSTN, RGS4, NPTX2, CNNM4, TSPAN7, PLK1, ABCC9, OTUD4, DGKI, PRICKLE2, FLVCR2, HSPB8, ADGRG1, IGSF8, MIDN, BUB1, CCNA2, CKAP2L, OLFML2A, AKNAD1, CIT, VTA1, GRIP2, KLHL31, NDC80, AIF1L, ZFAND3, ZNF280A, CYP4F2, ZNF438, TIAM2, TUSC2, SLCO4C1, ACAN, IPO4, TOP2A, IGK, UCP2, ACTN2, LMOD3, ITGB1BP2, ERBB4, LRRN4CL, PLP2, SRPX2, PLN, SH2B3, APOL4, ZNF592, AFAP1L1, HACD1, CTNNA3, HMBS, HDAC5, MEF2D, PLTP, MYO5A, SLC38A1, MAPRE3, HRC, RUSC2, HBEGF, DPYSL5, VCAM1, KCNB1, MYL3, ITGA7, JPT1, KCTD12, NT5DC3, KCNQ4, MYL9, SORBS1, BTBD6, HSPB6, TUBA1A, UTP11, ZWILCH, HK2, POP1, PDLIM7, DHCR24, VAMP3, XBP1, FDPS, ALDH1L2, NEB, CMYA5, RNF115, TRIM38, RGS2, RPN2, KIF18A, KNSTRN, KIF24, MME, MYF6, PPP1R12B, PDLIM3, ITGA5, CSRP3, SCN5A, FAM227B, ANLN, PRR11, PALMD, AHNAK2, CA3, MYOT, EHBP1L1, EEF1A2, RB1, DCLK1, USP38, PPP2R3A, MYOM3, MAMDC2, HS2ST1, SLC16A2, EYA3, TNFAIP6, YRDC, NREP, TSPAN14, AGBL1, CASQ1, NCAPG, NSMCE1, L1CAM, CAPN3, DNASE1L1, CCDC190, CA7, LDB3, PREPL, CRIP1, WSB2, UAP1L1, COL6A3, ADAMTSL1, THEMIS2, SLC35F5, NRAP, ACTA2, SRF, ADAMTS9, SH3BGRL2, CEACAM19, ATXN7L3B, MYH8, HCN2, CHST3, IL6ST, CNN2, STMN2, SEMA6C, CRIP2, DYNLL2, POLN, ACACA, ZFP36L2, SACK1H, LDLRAD3, RTL8B, OLFM2, CCND2, SNX17, FER1L6, THBS2, PLEC, GJD4, SEL1L3, AGL, PLAAT5, PTPN13, TIMP3, TMEM11, CD36, FAM13C, SQLE, DNTTIP1, LMOD2, TK1, FRAS1, TP53INP2, WARS1

Column: 41598_2018_31102_MOESM3_ESM.xlsx-Venn_Diagram_siCBP300_genes-Unnamed_16
Caption: Table S2
Genes (586): NLN, TBL1XR1, RRP1B, AHNAK2, KLF2, FRK, ADCY2, SMOC1, NMNAT2, TRIM38, NES, CRLF1, CNPY1, FEM1A, E2F8, HSPB8, PODXL, CHSY3, SRF, MPI, TEX2, MYOT, KIF2A, ANTXR2, PRKG1, GAMT, ZYX, VCAN, ROS1, TMOD4, EIF5A2, FBXO16, AHR, MICAL2, UNC5B, KLHL40, PKP1, TSPAN14, AGBL1, TIAM2, BTG2, ACTN2, ARL4D, ITGA7, DSTN, NUFIP2, PDE7A, NID1, WARS1, TSPAN7, COLQ, TAMALIN, DEPDC1, VTA1, SVIL, TAF13, SLC44A3, SMYD1, KCNB1, DACT1, SAP30, PAMR1, ATP1B4, ADGRE2, KCNA10, TAL2, GDF6, PCDH19, TAGLN, GRK3, FBXL22, HS2ST1, INSIG1, MYH3, ATP2A2, PPME1, PPP1R1A, TUFT1, GGA2, PDLIM7, SLN, CMYA5, CAVIN4, RGS2, EHBP1L1, PTPN13, PDIA4, DCLK1, NOAZFP, GSTT4, ATP8A1, INO80C, PRICKLE2, RUBCNL, EDNRA, FMNL1, TNFAIP6, IPO4, BHLHE40, PTP4A3, TRDN, APOBEC2, ITGA5, TRIM72, FIBIN, TLE3, CCNB2, GSTT2B, TNNC2, HSPB6, STYX, SERPINH1, CDK18, CACNB1, LPCAT4, HCN2, MYL9, CDC20, NEMP1, INHBA, DPYSL5, TNFRSF21, COX6A2, TIMM50, STING1, SRPRA, IGFBPL1, DAPK3, MYH8, PLEKHO1, CCNA1, ICOSLG, PCGF5, CFL2, JAM3, SCD, ITGA4, VSTM4, PAQR5, C2CD3, NOP14, DMWD, MAPRE3, MYF6, TCAF2, FZD3, KLHL30, ACSL4, TMEM158, GPKOW, MEF2D, PLEKHG7, CD46, TMEM164, RNF115, ZNRF3, XIRP2, BIN3, COPZ2, EFHD1, LZTS1, PRR16, NEB, MYLIP, ZFP36L2, TPRG1, PPM1K, FAM120A, CARNS1, COL6A3, EYA3, RTL3, ATOSB, TCAP, CPZ, CACNA1H, CCDC190, TCEAL7, GJD4, TRAF5, LRRN4CL, APOL4, RAB9B, ACTA2, MAPKAPK3, UTP15, MYOM1, RPN2, HJV, BTBD6, PRDM8, SRL, GRIK2, CDH8, MYOG, MYL3, TGFB3, SLCO4C1, ITGB1BP2, GPSM2, SPRY2, TSPAN2, HK2, CACNG1, BORCS5, A2M, CCDC169-SOHLH2, POSTN, LRRC39, ARPP21, SCN3A, ZC3H12C, FBXO27, CLCN4, VPS37B, YIPF7, MAP3K8, PRKAA2, CCNK, CSRP3, DRP2, NEXN, ITGAX, RAB40B, SGTB, PPP2R3A, GRIP2, PDZRN3, MYBPH, CKM, GPRC5D, PPP1R12B, SRPX2, IL6ST, HECW2, LMOD3, SERPINE1, USP2, RUSC2, NUDT11, LEUTX, PPID, PKHD1, TPP1, PTPRD, SKA3, MAPRE1, MINAR1, TSR1, THEMIS2, MYH9, ALPL, CENPI, IQCB1, ADGRG1, LTBP1, GEMIN5, HAPLN3, SORBS2, DUSP3, MYH7, ABCC9, HMBS, RASGRF1, F2R, CCNA2, PLTP, AKAP6, MYBPC2, SLC1A4, HBEGF, CMKLR2, ZNF280A, TMEM38A, SETDB2, P2RY2, PACSIN3, MID1IP1, RNF144B, CDK4, EIF4EBP2, URB1, XRCC4, TNNI2, MAPDA, ELN, MYL2, HDAC5, NTF3, CYP2J2, SGCD, ABI3BP, CD276, ACTR3, TPM2, ANLN, TRAF6, FRAS1, ERBB4, HSPB7, SGCG, YES1, SNX17, FNIP2, FAP, COL11A1, NAV3, TNNT3, P2RX1, FHOD3, CDH11, MME, STARD4, SLCO3A1, OMA1, FHL3, SLC35F5, CAVIN3, CAPN3, FCER1G, MCAM, PYCR1, VCAM1, FSD2, FDPS, SLC2A4, CNDP2, JPH2, KCNH1, CLINT1, ARID5A, MEF2C, SREBF2, PEG10, NRAP, LDLR, MMP2, FILIP1, RB1, PRKAG3, NPPA, MPC1, MYOM3, RARB, CRMP1, CAPN6, EREG, NT5DC3, CTNNA3, IL21R, SCN4A, FUOM, WSB2, PSMA3, RASAL2, HYOU1, DMD, JPT1, MYH6, KIF23, VGLL2, TRIM63, TGFB1I1, HMBOX1, NAV2, AVPI1, MYOZ2, RAP2A, SGO1, NAPG, ACTA1, CAMK2B, NPTX2, PHOSPHO1, ABCA4, UTP11, TXLNB, MVD, ANKRD52, KPRP, INPP5F, KRT80, PPP1R3C, USP38, GPRC5B, VMA21, RGCC, UBE2W, MYBPC1, BGN, DDN, TMOD1, SH3PXD2B, CNN2, MMP14, KIF20A, SYPL2, SERPINB12, CORO7-PAM16, KNSTRN, SNRPN, OSGIN2, CD24, RASL11B, PGAM2, PPM1E, ITPR2, CSPG4, MKI67, CACNA2D1, VAMP3, KLHL31, THBS2, CACNA1S, PRKCQ, PPDPF, PI4K2A, KCTD12, MAL, SLC6A6, GPNMB, DNAJB5, IRAK1, CKMT2, TK1, LBH, FLVCR2, NCS1, MSN, ALDH1B1, CACNG6, UCP2, WIPF3, RPL3L, FLG, PDLIM3, TIMP3, MOB1B, LIPG, RFLNB, SLCO5A1, ITGA11, ARL4A, FSTL3, AFAP1L1, JPH1, HTR2B, AKNAD1, ITPRIP, PM20D2, METTL1, FAM227B, PREPL, FAM13C, PCDH18, GRSF1, CYRIA, TNNT1, CRIP1, TTLL11, DNASE1L1, OLFML3, PLAU, PPARGC1A, CCND2, LRRN1, NPNT, HRC, PPP1R3A, AMZ2, PLK1, FABP3, SLC4A3, GBP6, TJP2, CERS6, IGSF8, ESYT1, NCKAP5L, SREBF1, ODC1, HTR3E, CASQ1, GYS1, PURB, CHI3L1, ATP8B2, STMN2, SLC25A4, TAF9B, XBP1, SLC38A1, CKAP4, NSMCE1, ZNF106, GSTT2, COASY, ACAN, SORBS1, TOP2A, MTM1, GDPD5, LDB3, KDM1B, RPRM, CTSH, CTNNAL1, SEMA3C, CAND2, LRRC1, DESI2, MAMDC2, PDE2A, USP14, ACSS2, SACK1H, BAMBI, ENO3, IGK, MOSPD1, CENPP, ZNF474, NID2, SMIM5, TTN, ST8SIA2, EGF, TP53INP2, NACA, TPD52L1, NPAS2, ITGB8, MLIP, ADAMTS9, IQCK, OTUD4, HMGCS1, KCNQ4, MEF2A, PALMD, HTRA1, SCN5A, TPM3, HIPK3, PGP, ZFAND3, TFPI2, FAM20C, L1CAM, ZNF451, SEL1L3, MYH7B, ZNF280B, HACD1, PLP2, LMOD2, SLC24A2, EAF2, C10orf71, RGS13, GRAMD2B, FTSJ1, NREP, EEF1A2, ALDH1L2, EXOG, MMP15, TIPE3, CADM2, LDLRAD3, IER3, CYLD, CHST3, PGM5, AKAP13, C11orf24, CD55, INPP4B, SULF1, TUBA8, SH3GL1, CHRNG, PDXP, TOR4A, RGS4, SH3BGR
